Paper: PMC6803384
Gene lists read by software from the paper's tables and supplementary files (Rummagene). Names were converted to human gene symbols, whatever the organism studied; row order is not kept.

Column: fimmu-10-02453.nxml--Chemokine_Ligand
Caption: been characterized between nTreg and TME chemokines that facilitate nTreg homing and immunosuppressive functions (**Table 1**)  nTreg chemotactic ligand and receptor interactions in the TMES1PR1CCR2/CCR4CXCR4CCR6CCR7CXCR3CCR4
Genes (5): CCL22, CCL2, CCL20, MBTPS1, CXCL12

Column: fimmu-10-02453.nxml--Receptor
Genes (6): CCR6, CXCR3, CXCR4, CCR4, S1PR1, CCR7
